Paper: PMC3610856
Source: Rummagene, which extracts columns of genes from supplementary tables. Genes are given as human symbols even where the study used another organism, and not in the table's order.

Column: v1.xml-Table_1-Disease_Process
Genes (7): AR ATN1 ATXN3 ATXN7 CACNA1A JPH3 TBP
